Gene lists read by software from the paper's tables and supplementary files (Rummagene). Names were converted to human gene symbols, whatever the organism studied; row order is not kept.

Genes (26): AKT1 ATM BAP1 BRAF CCND1 CDKN2A CTNNB1 ERBB2 FGFR1 FGFR2 FGFR3 GNAS KRAS MET NRAS PIK3CA PIK3R1 POLE PTEN RB1 RNF43 SMARCA4 SMARCB1 SPOP TP53 VHL
Column: 41698_2024_Article_565.nxml-Table_2-n

Genes (12): ATM BRCA1 CDKN2A CTNNB1 ERBB2 FGFR3 GNAS KRAS PIK3CA RNF43 TERT TP53
Column: 41698_2024_565_MOESM1_ESM.pdf-1-Unnamed_4

Genes (7): BRCA1 KRAS PIK3CA PTEN RB1 SPOP TP53
Column: 41698_2024_565_MOESM1_ESM.pdf-2-1

Genes (5): FGFR2 PIK3CA PIK3R1 PTEN TP53
Column: 41698_2024_565_MOESM1_ESM.pdf-3-1

Genes (6): AKT1 BRCA1 CCND1 PIK3CA SMARCA4 TP53
Column: 41698_2024_565_MOESM1_ESM.pdf-4-1

Genes (5): BRAF MET PIK3CA TP53 VHL
Column: 41698_2024_565_MOESM1_ESM.pdf-5-1

Genes (8): BAP1 FGFR2 PIK3CA PIK3R1 RB1 RNF43 SMARCB1 TP53
Column: 41698_2024_565_MOESM1_ESM.pdf-6-1

Genes (8): BRCA1 CCND1 MET PIK3CA PIK3R1 PTEN RB1 TP53
Column: 41698_2024_565_MOESM1_ESM.pdf-7-2

Genes (5): AKT1 ERBB2 KRAS PIK3R1 TP53
Column: 41698_2024_565_MOESM1_ESM.pdf-8-BRCA1

Genes (7): CDK4 ERBB2 FRK HNF1A MAP2K1 PTEN SPOP
Column: 41698_2024_565_MOESM1_ESM.pdf-72-AKT1

Genes (7): CDK6 ERBB3 GATA3 HRAS MET RB1 STAT3
Column: 41698_2024_565_MOESM1_ESM.pdf-72-ALK

Genes (7): CDKN2A ERBB4 GNA11 IDH1 NRAS RET STK11
Column: 41698_2024_565_MOESM1_ESM.pdf-72-APC

Genes (7): CDKN2B ESR1 GNAQ IDH2 NTRK1 RNF43 TERT
Column: 41698_2024_565_MOESM1_ESM.pdf-72-AR

Genes (7): CTNNB1 FBXW7 GNAS IL6ST NTRK3 ROS1 TP53
Column: 41698_2024_565_MOESM1_ESM.pdf-72-BAP1

Genes (7): DDR2 FGFR1 H3-3A JAK1 PDGFRA SMAD4 VHL
Column: 41698_2024_565_MOESM1_ESM.pdf-72-BRAF

Genes (6): DICER1 FGFR2 H3-3B JAK2 PIK3CA SMARCA4
Column: 41698_2024_565_MOESM1_ESM.pdf-72-BRCA1

Genes (5): DPYD FGFR3 KIT PIK3R1 SMARCB1
Column: 41698_2024_565_MOESM1_ESM.pdf-72-BRCA2

Genes (6): EGFR FOXL2 H3C3 KRAS POLE SMO
Column: 41698_2024_565_MOESM1_ESM.pdf-72-CCND1

Genes (7): BRCA2 DPYD FGFR4 KEAP1 NTRK3 RNF43 VHL
Column: 41698_2024_565_MOESM1_ESM.pdf-73-AKT1

Genes (7): CCND1 EGFR FOXL2 H3C3 KIT PDGFRA ROS1
Column: 41698_2024_565_MOESM1_ESM.pdf-73-ALK

Genes (7): CDK12 ERBB2 FRK HNF1A KRAS PDGFRB SMAD4
Column: 41698_2024_565_MOESM1_ESM.pdf-73-APC

Genes (7): CDK4 ERBB3 GATA3 HRAS MAP2K1 PIK3CA SMO
Column: 41698_2024_565_MOESM1_ESM.pdf-73-AR

Genes (7): CDK6 ESR1 GNA11 IDH1 MET PIK3R1 SPOP
Column: 41698_2024_565_MOESM1_ESM.pdf-73-ARID1A

Genes (7): CDKN2A FBXW7 GNAQ IDH2 MYOD1 POLE STAT3
Column: 41698_2024_565_MOESM1_ESM.pdf-73-ATM

Genes (7): CDKN2B FGFR1 GNAS IL6ST NRAS PTEN STK11
Column: 41698_2024_565_MOESM1_ESM.pdf-73-BAP1

Genes (7): CTNNB1 FGFR2 H3-3A JAK1 NTRK1 RB1 TERT
Column: 41698_2024_565_MOESM1_ESM.pdf-73-BRAF

Genes (7): DICER1 FGFR3 H3-3B JAK2 NTRK2 RET TP53
Column: 41698_2024_565_MOESM1_ESM.pdf-73-BRCA1

Paper: PMC10959961
